Gene lists read by software from the paper's tables and supplementary files (Rummagene). Names were converted to human gene symbols, whatever the organism studied; row order is not kept.

Genes (11): DDIT4 AKT1 IGFBP3 RHEB FOXO1 IRS1 IKBKB PIK3R1 IGF1R RPS6KB1 INSR
Column: supp_gr.220780.117_Supplemental_Table_S6.doc-0-Gene
Caption: Supplemental Material

Genes (11): CD3G MNDA FPR1 CD3D CSF3R CD79A ADAM8 ITGAM CD19 CD2 PI3
Column: supp_gr.220780.117_Supplemental_Table_S2.doc-0-Gene_Symbol
Caption: Supplemental Material

Paper: PMC6211641
